Source: Rummagene, which extracts columns of genes from supplementary tables. Genes are given as human symbols even where the study used another organism, and not in the table's order.

Genes (319): A2M, ABCC8, ABI3, ACE, ADAMTS15, ADD1, ADORA1, ADRA1A, ADRB2, AKR1C2, AKR1C3, ALDH1A3, ANK3, ANO1, ANXA1, AP3M1, APLP1, APOA1, APP, ARAP2, ARHGAP18, ARHGAP29, ARRB1, ATG12, ATP10B, ATP5IF1, ATP5MF, AURKA, AWAT2, B3GAT3, B4GAT1, BAG4, BAIAP2, BAMBI, BCL10, BCL2, BDKRB1, BICD2, BIRC2, BLK, BMP4, BOP1, C1QTNF1, C3AR1, CAPZA1, CASP3, CAV2, CBFB, CCL2, CCND1, CD109, CD44, CD83, CD96, CDKN2B, CHMP2B, CHRM3, CHRNA1, CITED1, CLTRN, CNTN4, COL6A3, COX5A, CPE, CRABP2, CRACD, CRTAM, CTNNA2, CTNND2, CTSB, CXCL12, CXCR4, CYP46A1, DAP3, DNAI3, DPEP1, DRAXIN, DUOX2, EDNRA, EFL1, EIF3M, EIF4E, EMB, EPHB2, ESR1, FABP6, FASLG, FCF1, FDX2, FIS1, FLT1, FOLR3, FOXL2, FURIN, GAL, GAMT, GDNF, GIP, GLUD1, GLUL, GPER1, GPNMB, GPRASP3, GRN, GSTM2, GSTP1, HAND2, HBEGF, HECW2, HLA-DMB, HLA-DOA, HMOX1, HS3ST2, HSPA1L, IBSP, ICOSLG, IFNA1, IGFBP5, IL34, IL4, IL4R, IL6R, IRX3, ITGA3, ITGB2, ITGB6, JPH1, KCNIP2, KEAP1, KLRC4-KLRK1, LGI2, LGR4, LPAR1, LPAR3, LRRK2, MAFB, MAN1A1, MAN1B1, MAPK15, MAPKAPK3, MAPRE3, MC1R, MCOLN3, MDGA1, MDK, MFAP2, MFN2, MLLT11, MMP8, MPC2, MPST, MRPL41, MRTO4, MSN, MT3, MYO10, MYOC, NDRG4, NEK10, NKD2, NKX6-1, NLRP3, NMB, NOX4, NPC1, NPTX1, NR4A2, NRP1, NSFL1C, NTRK3, OASL, OGDH, OR2H2, OR2S2, OR52E4, OR52I1, OR52N4, OSR1, OSTN, OXCT1, P2RY1, P2RY6, PAK1, PAK5, PAPPA, PARK7, PATJ, PCDHA3, PCDHA7, PCDHGC3, PCSK1, PDE4B, PDK4, PDPN, PEX26, PHLDA1, PHLDA2, PIK3CG, PIP4P2, PKIA, PLA1A, PLA2G1B, PLA2G3, PLCH1, PLEKHG4, PMAIP1, PMM1, PMP2, PNP, PPP3CA, PRDM16, PRDX2, PRKAR1A, PRNP, PROM1, PSMD14, PSTPIP2, PTAFR, PTGER4, PTN, PTPRO, RAB7B, RAC2, RAET1E, RBPJ, RELB, RELN, RFPL4A, RGN, RIGI, RNF125, ROBO4, RPGRIP1L, RPL11, RPL15, RPL38, RTN4R, RTN4RL1, SAMD14, SCARB2, SCIN, SCNN1B, SCNN1G, SDHAF2, SDHB, SDK1, SELP, SEMA4B, SEMA4F, SEMA6D, SEMA7A, SERPINA12, SERPINA3, SFRP2, SH2B3, SH3TC2, SHANK1, SHANK3, SHH, SHOX2, SIGLEC15, SIX4, SLC1A3, SLC25A20, SLC4A8, SLC7A2, SLIT2, SOCS5, SORL1, SOX2, SPI1, SPRY1, SRFBP1, ST13, STOML2, STRA6, STUB1, STX1A, STX1B, STYX, SYK, SYT7, TBX2, TENM4, TESC, TGFB3, TIMM23, TLR6, TMC1, TMED4, TMED9, TNC, TNFRSF18, TNFRSF21, TOMM22, TOX, TREM1, TREM2, TSPAN8, TUBB4A, TWSG1, TXNDC17, TYRO3, USP14, VAMP3, VBP1, VCP, VPS28, VPS35, VTCN1, VWA2, WDR55, WNT2, WNT5A, WWTR1, XDH, ZBTB16, ZDHHC13, ZNF365
Column: NIHMS2045162-supplement-Supplementary_Table_2.xls-GO_MSC-MEMvsMSC-KSHVMEM_Long-Unnamed_39

Genes (317): ABCC8, ABLIM3, ACE, ACO1, ACVR1C, ADAMTS3, ADCY2, ADGRG1, ADH1C, ADORA1, ADRA1A, AIFM1, AIM2, AJAP1, AKR1B1, AKT1, ALDH1A3, AMFR, ANK3, ANO1, ANXA1, APLP1, APOA1, APP, ARHGAP18, ARHGEF3, ASPH, ATP10B, ATP5MK, ATP5PF, ATP6V0C, ATP8A2, AVPR1A, BAD, BANK1, BCL10, BCL2L1, BECN1, BLK, BMERB1, BMP4, BTBD3, BYSL, C1GALT1C1, C1QBP, CACNA2D1, CALM3, CAMK1, CANX, CAPZA1, CAPZA2, CASP3, CCK, CD177, CD22, CD47, CD96, CEBPA, CELSR1, CHMP3, CHRNA9, CHST6, CLN6, COL6A3, COL9A3, CPE, CPT1A, CRABP2, CRACD, CRHBP, CS, CST1, CXCL12, CYLD, CYP1A1, CYRIA, DAB2IP, DAPK2, DCAF13, DCC, DGAT2, DHRS2, DIMT1, DNAJC3, DNMBP, DOCK8, DPP4, DRP2, ECI2, EDNRA, EFNA5, EFR3B, EIF4G1, EIF6, ELAPOR2, EPHA4, EPHB2, ERGIC3, ERRFI1, FASLG, FASTKD2, FGF1, FGL2, FKBP11, FKBP1A, FOSL1, FOXA2, FRMD5, FRMD7, FUT8, FXN, GABARAP, GDF5, GFAP, GIP, GIPC1, GLUL, GNA14, GPER1, GPNMB, GPRASP3, GPX1, GSTP1, HK2, HKDC1, HLA-DMA, HLA-DMB, HLA-DOA, HLA-DQA2, HS3ST3B1, HS6ST2, HSPA8, HSPA9, IARS2, ICAM1, IDH1, IFNA13, IGFBP1, IL34, IL6R, ILDR2, IRF1, IRS1, ISLR2, ITGA2, ITGA3, ITGA4, ITGA6, ITGB2, ITGB6, JUP, KIF13A, KIFBP, KLRC1, KLRK1, LIF, LPAR1, LPAR3, LPIN1, LRP8, LRRK2, MAFB, MAN1A1, MAN1C1, MC1R, MCTP2, MDK, MEF2C, MLC1, MMP14, MMP2, MMP3, MPP1, MRPL20, MRPL22, MSN, MT1X, MT3, MYO3B, MYPN, NDN, NDUFV2, NECTIN1, NEFL, NKX2-2, NKX3-2, NKX6-1, NLGN4Y, NOD2, NOX4, NRCAM, NRP1, NTRK3, OAS1, OAS2, OR10A5, OR2A1, OR2AG1, OR4F3, OR52H1, OR52W1, OTOL1, P2RY1, P2RY6, PAK1, PAK3, PAX8, PCDH17, PCDHGC3, PCLO, PCSK1, PDGFRA, PDPN, PENK, PEX6, PKIA, PLA2G1B, PLA2G3, PLA2G4A, PLAUR, PLEK, PLPP3, PNP, PPP1CC, PPP2R1A, PPP3CA, PRDX2, PRKAR1A, PRNP, PRRX1, PSD3, PTAFR, PTGDR, PTPRC, PTPRO, RAB1A, RAB34, RAB7A, RAG1, RASA1, RGN, RGS16, RIPK2, RIPK3, RNF125, ROBO4, RPS10, RTN4R, RUNX3, S100A13, SASH1, SCG2, SCN1A, SCN2B, SCNN1B, SCUBE3, SDC1, SDF2L1, SELENOT, SELP, SEMA6D, SERPINA12, SFRP1, SH3TC2, SHANK1, SHH, SHOX2, SIRT6, SLC1A3, SLC38A5, SLC43A3, SLC4A8, SLC7A2, SLIT2, SMYD3, SOCS5, SORL1, SOX9, SPI1, SPRY1, SPTBN2, SRPX2, ST14, ST3GAL4, ST8SIA2, STEAP1, STX1A, STX1B, SV2B, SYK, SYNPO, SYT11, SYT17, TAFA3, TGFB3, TIMP1, TLR6, TMED2, TMEM258, TNFRSF21, TOMM22, TOX, TRAF3, TREM2, TREML4, TTC8, USP13, UTP6, VAMP5, VEGFC, VPS37A, VPS41, VTCN1, WFS1, WNT5A, WWTR1, ZNHIT6
Column: NIHMS2045162-supplement-Supplementary_Table_2.xls-GO_MSC-MEMvsMSC-KSHVMEM_Long-Unnamed_40

Genes (314): ABCC8, ABRAXAS1, ACAT1, ACE, ACP3, ACSL1, ADAM15, ADD3, ADGRG1, ADORA1, ADRB2, AIM2, AKR1C1, AKR1C2, ALOX15, ALX1, ANO1, ANXA1, AP4M1, APOA1, APOA5, APP, ARHGDIB, ASPN, ATP5F1A, ATP8A2, AVPR1A, B4GALNT2, BAD, BAMBI, BCL2, BLK, BMP2, BMP4, C1GALT1C1, C8A, CAMK1, CAPZB, CAV1, CCK, CCL2, CCL3, CCND1, CCRL2, CCT6A, CD109, CD22, CD8A, CD99, CDH17, CDH19, CHCHD3, CHMP4B, CHMP5, CHRM3, CIB1, CKAP2, CLCF1, CLIC2, CMKLR1, CMPK2, CNGB1, COL11A1, CPT1A, CPT1C, CSF1, CSF2RA, CTNNBIP1, CTSK, CXCL10, CXCL3, CYLD, CYP1A1, DCBLD2, DEGS1, DLD, DLX3, DNAI3, DNAJA1, DOCK8, DPP4, DPPA4, DSG2, EDNRA, EGR3, EIF3D, EMILIN1, EPHA4, EPHB2, ERBB4, FBN2, FGD4, FLT1, FLT3, FOLR3, FOXL2, FPR2, FRMD7, FSTL5, FUT8, GAL, GAR1, GCLM, GCSH, GDF5, GET3, GFPT2, GIP, GIT1, GNAI3, GNAZ, GOLPH3, GPR27, GSTM2, GSTO1, GSTP1, HGFAC, HHLA2, HK2, HLA-DOA, HOXB7, HOXC10, HSP90AA1, HTATSF1, HYAL2, ICOSLG, IDH3A, IFT57, IGFBP5, IL11, IL34, IL4R, IRAK2, IRS1, IRX3, ISLR2, ITGA6, ITGA7, ITGB2, KCNA2, KCND2, KITLG, KLRC1, LAMA1, LAPTM5, LGALS3, LGI2, LIMK1, LPAR1, LRP8, LRRK2, LYPD1, MAB21L1, MAP1A, MAP1B, MAPK8IP1, MAPK8IP2, MDK, MFN2, MFSD2A, MILR1, MKKS, MLIP, MMP3, MON1A, MPC2, MRPL28, MRPL41, MRPS11, MT1X, MT3, MUL1, MYO18A, NCAM2, NDN, NDUFA8, NDUFB6, NDUFS1, NKD2, NKX6-1, NLRP3, NMB, NOP2, NPTX2, NRCAM, NT5E, OAS3, OGFOD1, OR10A2, OR3A1, OR4F3, OR51E2, OR52I1, OSR1, OXCT1, P2RY1, P2RY6, PAK1, PAK3, PARK7, PCDHA5, PCDHB5, PCSK1, PDE1B, PDPN, PECAM1, PIK3R2, PKIA, PLA2G10, PLA2G3, PLA2G4A, PLA2G7, PLA2R1, PLAAT4, PLAUR, PLPP3, POLB, PPP3CA, PRDM1, PRDX2, PRKACA, PRKCZ, PRNP, PTGDR, PTGER4, PTPRC, PTPRO, RAB10, RAB7A, RAB7B, RAC2, RAC3, RALB, RASA1, RBPJ, RBX1, RELN, RIPK3, RPL11, RPS19, RRM2B, RRP12, RTN4R, RWDD1, S100A13, SDC4, SEMA7A, SERPIND1, SFRP1, SFRP2, SHANK1, SHANK3, SHH, SLC12A7, SLC1A2, SLIT2, SNX10, SOCS4, SOD1, SORCS3, SORL1, SOX2, SOX9, SPACA3, SPI1, SPRED1, SPRY4, SPTBN2, SRD5A2, SRI, SSX2IP, ST8SIA2, STAM, STOML2, STX1A, SYK, SYT17, SYT7, TBX5, TGFB3, THEM4, THRB, TIMP1, TMBIM1, TMC1, TMED10, TMEM106B, TMEM120A, TNC, TNFSF10, TNFSF4, TP63, TREM2, TRIB2, TSG101, TSPO, TSR2, TTC8, TTL, TUBB4A, TYRO3, UBE2J1, UBQLN1, UGGT1, UQCRH, USP13, VIM, VTCN1, WNT5A, WNT9A, WT1, YIPF7, ZMPSTE24, ZNF366
Column: NIHMS2045162-supplement-Supplementary_Table_2.xls-GO_MSC-MEMvsMSC-KSHVMEM_Long-Unnamed_41

Genes (313): A2M, ABCB1, ABCD2, ACE, ACKR4, ACVR1C, ADAM15, ADAMTS1, ADGRE2, ADGRG1, ADH7, AKR1B1, ALOX15, ALOX15B, ALX1, ANK3, ANO1, AP3B1, APOA1, APOA5, APP, ARHGAP18, ARHGDIB, AURKA, B4GALNT2, BAD, BAIAP2, BANK1, BCL10, BCL2L1, BCL2L2, BDKRB1, BDKRB2, BIRC2, BLK, BMP3, BMP4, C1QTNF1, C3AR1, CACNA2D1, CALB2, CALM3, CAMK2A, CAMLG, CASP3, CAV1, CBFB, CBR1, CCBE1, CCND1, CCT7, CD22, CD276, CD44, CD47, CD83, CD8A, CDH10, CDKN2B, CEBPA, CELSR1, CERS1, CHRNA9, CIB1, CKLF, CLCN3, CLPB, COL28A1, COPE, CPE, CPT1A, CREB3, CRTAM, CSF1, CTNNA2, CTNNBIP1, CTSK, CTSL, CXCL12, CXCL14, CXCL3, CXCL5, CXCR4, CYGB, CYLD, CYP1A1, DCC, DCDC2, DECR1, DFFA, DGAT2, DNAJA1, DRAXIN, DUSP10, EDNRA, EIF2B2, ELOVL1, EMB, ENPP4, EPHA4, EPHB2, ERLIN2, ERRFI1, ETFB, FABP4, FGF1, FHOD3, FJX1, FLT3, FOLR3, FOXA2, FOXL2, FRMPD4, FTSJ3, FXN, GALNT11, GBA1, GDF5, GEM, GIP, GLMP, GLUL, GPER1, GPNMB, GPX1, GSTM1, HBEGF, HECW2, HLA-DMA, HLA-DMB, HLA-DQA2, HMOX1, HS3ST3A1, HSP90AA1, HSP90AB1, HSPA5, HSPD1, HTRA3, HUS1, HYAL2, IL11, IL34, IL6R, IL6ST, ILDR2, IRS1, IRX3, ISLR2, ITGA3, ITGA4, ITGB2, ITGB3, KCNH2, KIF13B, KLRC4-KLRK1, KRTAP4-8, LETM1, LGALS3, LIF, LMAN2, LMBRD1, LMOD2, MAB21L1, MAGED1, MAN2A1, MAPK8IP1, MAVS, MCF2L, MCTP2, MDK, MEF2C, MFN2, MGAT5, MILR1, MMP10, MOGS, MRM2, MRPL1, MRPL20, MT3, NCOA4, NDN, NDUFA13, NDUFB3, NEFL, NKX6-1, NLRP3, NMB, NOP10, NOX4, NPC1, NPTX2, NPY1R, NRCAM, NRP1, NTRK3, OPRL1, OR10A2, OR1L6, OR2F1, OR2H2, OR52W1, ORAI1, P2RY1, P2RY2, PAK1, PAK3, PAK5, PAX8, PCDH20, PCDHA11, PCSK1, PDE4B, PDE9A, PLA2G1B, PLA2G3, PLAG1, PLB1, PLPP3, POGLUT2, PPP3CA, PRKACA, PRKAR1A, PRNP, PTN, PWP1, RAB11A, RAB7B, RAB8A, RAB8B, RAC2, RACK1, RAET1E, RANGRF, RASA1, RBPJ, RELN, RET, RFPL4AL1, RILP, RND2, RPL13A, RPL35, RPL41, RPS17, SALL1, SAMSN1, SCNN1B, SDC4, SEC16B, SEC22B, SELP, SEMA4F, SEMA6D, SEMA7A, SERPINA9, SFRP1, SHH, SLC25A22, SLC25A5, SLC38A5, SNX10, SOCS1, SOCS5, SORL1, SPI1, SPRY1, SPRY4, SRD5A2, SRI, ST8SIA2, STUB1, STX1A, STX1B, SUCO, SYK, SYT1, SYT17, SYT4, SYT7, TCF7, TGFA, TGFB3, TGM3, TIMM17A, TLR5, TLR6, TMEM106B, TNFAIP6, TNFRSF21, TNFSF4, TOMM40, TREM2, TRPA1, TRPV2, TWF1, TWSG1, TYRO3, UBA6, UBASH3B, UBB, UQCRFS1, UTP23, VEPH1, VIM, VTCN1, VWA2, WNT2, WNT5A, WT1, ZMPSTE24, ZNF365, ZNF593
Column: NIHMS2045162-supplement-Supplementary_Table_2.xls-GO_MSC-MEMvsMSC-KSHVMEM_Long-Unnamed_42

Genes (308): A2M, ABCB1, ABCC8, ACSL1, ADD2, ADH7, ADORA1, ADRB2, ADTRP, AKR1B15, ANXA1, APBA1, APLP2, APOA1, APP, ARRB1, ASPN, ATP2B1, ATP5ME, ATP6V1H, AVPR1A, B4GALT2, BAG3, BAIAP2, BANK1, BCL10, BCL2, BCL2L1, BDKRB1, BIRC3, BLK, BMP4, BUD23, C1QBP, C3AR1, C8A, CAV1, CCND1, CCND3, CD109, CD180, CD22, CHMP3, CHRM3, CHRNA9, CIBAR1, CITED1, CLDN2, CLIC5, CMTM7, COL28A1, COTL1, CPT1A, CRABP2, CRACD, CRHBP, CRTAM, CSF1, CTSZ, CYGB, DDX60, DLX3, DNAI3, DNAJC18, DNAJC7, DPEP1, DPP4, DRAXIN, ECPAS, ECSCR, EDNRA, EEF1A2, EFNA5, EGR3, EPHB1, EPHB2, ERLEC1, ETFB, FBXO27, FDX1, FECH, FOXL2, FPR2, FRMPD4, GABRB2, GALNT11, GCLM, GDF5, GIP, GLUD1, GLUL, GPNMB, GPRASP3, GRIK4, GSTM1, GSTO1, GSTP1, GTF2H5, H1-1, HEYL, HIPK2, HS3ST3A1, HS3ST3B1, HSPD1, HYAL2, ICOSLG, IFT57, IGFBP5, IKBKB, IL11, IL34, IL4R, IL6R, IL6ST, ILDR2, IRAK4, IRF1, ITGA3, ITGA4, ITGB2, ITPRIP, KAT2B, KCNA2, KLRC1, KLRC4-KLRK1, LAPTM5, LGALS3, LPAR4, LRP11, LRP8, LTBP1, LTBP2, LYPLA1, MAP1A, MAP3K5, MAPK8IP1, MAPRE3, MCTP2, MERTK, MGAT5, MMP10, MMP14, MMP16, MPC2, MPP1, MRPL28, MRPL4, MSN, MYO18A, MYO3B, MYOC, MYRIP, NABP2, NDUFA11, NDUFAF2, NIFK, NKX6-1, NLRP3, NNT, NOD2, NPC1, NRCAM, NRP1, OAS1, OPRL1, OR10A4, OR13C9, OR2AG1, OR51E2, OR52E4, ORAI1, OSTC, P2RY1, P2RY6, PAK1, PAK3, PARVG, PAX8, PCDH17, PCDHGC5, PCLO, PCSK1, PDE1B, PDPN, PF4, PIK3CG, PLA2G1B, PLA2G4A, PLCXD2, PLPP3, PNP, PRELID1, PRNP, PSEN2, PSMC4, PSMC5, PSMD10, PTAFR, PTGDR, PTGS1, PTN, PTPRC, RAB13, RAB6C, RAC2, RAMP1, RANGRF, RBPJ, RDX, RELN, RGN, RIGI, RIPK2, RND2, RPL36, RPSA, RRM2B, RTN4R, RTN4RL1, SAMSN1, SCARB2, SCG5, SCYL2, SELENON, SEMA4B, SEMA6B, SEMA6D, SEMA7A, SERPINI1, SFRP1, SGCD, SH2B3, SH3BP1, SHANK1, SHH, SIGLEC15, SIX4, SKP1, SLC25A22, SLC38A5, SLC44A5, SLC4A8, SMAD6, SNAPIN, SNX10, SOCS1, SOX9, SPI1, SPRED2, SPRY1, SPRY2, SPRY4, SRI, STX1A, SUCO, SUMO1, SWAP70, SYK, SYNDIG1, SYNPO, SYT7, TBX2, TBX3, TBXA2R, TBXAS1, TFRC, TGFA, TGFB3, TIMM13, TIMM17A, TIMP3, TLR10, TLR5, TMED3, TMEM126B, TMEM14A, TMEM98, TNFAIP6, TNFRSF18, TNFRSF21, TNFSF4, TP63, TREM2, TRIM2, TUBB3, TWSG1, TYRO3, UBQLN1, UBXN4, UQCRHL, UTP11, UTP4, VBP1, VIM, VIPR2, VN1R2, VPS37B, VTCN1, VTI1B, WNT2, WNT2B, WNT5A, WNT9A, WT1, XRCC5, YWHAE, ZFPM2, ZYG11B
Column: NIHMS2045162-supplement-Supplementary_Table_2.xls-GO_MSC-MEMvsMSC-KSHVMEM_Long-Unnamed_43

Genes (301): A2M, ABCB1, ABCC8, ABI3, ACAT1, ACE, ACSS3, ACVR1C, ADGRE2, ADGRG1, ADORA1, ADRA1B, ADRB2, AHSA1, ALG8, ALOX15, ALX1, ANXA1, APLP2, ATP5F1E, ATP6V1D, AVPR1A, BAD, BAG3, BAIAP2, BCL10, BCL2, BCL2L1, BDKRB1, BHMT2, BLK, BMP4, BMPER, C1QTNF1, CALCB, CBFB, CCL3, CCND1, CD101, CD44, CD47, CD83, CD99, CDH10, CDKN2B, CELSR1, CHCHD4, CHMP4B, CHRM3, CHST4, CITED1, CLIC4, CLTRN, CNTN4, COL11A1, COL13A1, CPE, CPT1A, CRTAM, CSF1, CTNNA2, CTSL, CXCL3, CXCR4, CYP1A1, CYRIA, DAPK2, DGKB, DHX9, DKK1, DMAC1, DNAJB4, DNLZ, DPEP1, DPP4, DRAXIN, DSEL, ECI2, EGFLAM, EHD3, EIF3I, ELAC2, EMILIN1, EPHB2, FAM89B, FLII, FOSL1, FOXA2, FOXRED2, FRMD7, FYCO1, GADD45G, GAL, GCLC, GFAP, GIP, GLUL, GNAZ, GPER1, GPRASP3, GPX1, GRAP2, GRB14, GSTM2, GSTP1, HAND2, HEATR1, HECTD1, HHLA2, HIPK2, HS3ST3A1, HSPA1L, HSPA8, HSPBP1, HYAL2, IL6R, IL6ST, ILDR2, IRAK2, IRAK4, IRS1, ISLR2, ITGAX, ITGB2, KCNA1, KCNA3, KCND2, KHDRBS1, LAMA1, LDB2, LGALS3, LIMK1, LPAR1, LRAT, LRP8, LRRK2, LSP1, LY96, MACIR, MAFB, MAP1A, MAPK15, MAPK8IP1, MAPKAPK3, MCOLN3, MCTP1, MDK, MGAT5, MMP14, MMP16, MMP3, MPC2, MPP1, MRPL33, MRPS11, MYRIP, NAPA, NDRG4, NDUFA13, NDUFB1, NDUFS3, NEFL, NET1, NKD2, NKX6-1, NLRP3, NMB, NOP2, NOP56, NOX4, NOX5, NRP1, OAS3, OR1B1, OR1L6, OR2A1, OR2F1, OR4F3, P2RY1, PAK1, PAPPA, PARK7, PCDHB5, PCDHGC3, PCLO, PCSK1, PDE4B, PDGFC, PDSS1, PEBP1, PF4, PFDN2, PFKM, PIK3R2, PITPNB, PITRM1, PKD2L1, PLA2G1B, PLA2G3, PLA2G4A, PLAUR, PLPP3, PPIB, PPP3CA, PRDX2, PRKACA, PRNP, PSMC2, PSMD2, PTAFR, PTGDR, PTN, PTPRC, RAB3D, RAC2, RAC3, RACK1, RASA1, RBPJ, RELN, RFFL, RHOQ, RIGI, RIPK2, RND2, RPL37A, RSAD2, SALL1, SAMSN1, SCN1B, SCNN1B, SDC4, SDK1, SELENOT, SEMA4F, SFRP1, SHANK3, SHH, SHISA2, SHOX2, SHROOM2, SLC25A22, SLC25A6, SLC4A8, SLIT2, SMYD3, SNU13, SNX16, SORL1, SPRED1, SPRY4, SRI, ST6GALNAC4, STRIP2, SYK, SYT7, TECR, TFPI, TIGAR, TIMP3, TIRAP, TLR2, TLR5, TMEM25, TMEM98, TMPRSS11E, TNFAIP6, TNFRSF21, TNFSF4, TRAPPC3, TREM2, TREX1, TRIB2, TRIM2, TRPV2, TSPAN1, TSR3, TTL, TUBA1A, TYRO3, UBASH3B, UBQLN1, UBQLN2, UCHL1, UQCRH, UQCRHL, VCP, VEPH1, VPS4A, VTCN1, WDR3, WFDC1, WLS, WNT11, WNT2, WNT5A, WT1, YAP1, ZFPM2, ZMPSTE24, ZNF804A
Column: NIHMS2045162-supplement-Supplementary_Table_2.xls-GO_MSC-MEMvsMSC-KSHVMEM_Long-Unnamed_44

Genes (306): A2M, ABCB1, ABCC8, ADAM15, ADGRG1, ADORA1, ADTRP, AHI1, AIM2, ALDH1A3, ALOX15, ANOS1, ANXA1, AP3B1, AP4M1, APOA1, APP, ARHGDIB, ASIC3, ASPH, ATP2B4, ATP6V0D1, AVPR1A, B3GAT3, B4GAT1, BCAP31, BCL10, BCL2L1, BET1, BLK, BMP4, BPI, BTBD1, C3AR1, CACNA1G, CACNA2D1, CALM3, CAPZA1, CAPZA2, CASP3, CAST, CBR1, CCL3, CCND3, CD109, CD177, CD44, CDKN2B, CHCHD1, CHRM3, CHST8, CITED1, CLIC2, CLN5, CLTRN, CMKLR1, CNGB1, COL8A2, CPA3, CPE, CPT1A, CRACD, CRTAM, CRTAP, CSF1, CSGALNACT2, CTSK, CXCL10, CXCR4, CYFIP2, CYLD, CYP1A1, DCC, DDX60, DESI1, DNAI3, DNASE2B, DNLZ, DPP4, DPY19L2, EDEM1, EDNRA, EFS, EGR1, EGR3, EIF2AK4, EPHA4, EPHB2, ERO1A, FGF1, FIS1, FLOT1, FOSL1, FOXA2, FSTL5, FZD8, GABRB2, GAL, GIP, GLUD1, GNAZ, GPR20, HAND2, HHLA2, HINT1, HIPK2, HLA-DMB, HLA-DQA2, HSP90AA1, HSPA1L, HSPA5, HSPA8, HSPD1, HYAL2, IL11, IL34, IL4R, IL6ST, IRS1, ITGA6, ITGB2, JADE2, KANK1, KCNK2, KLK7, KRTCAP2, LAMA1, LGALS3, LGR4, LIF, LPAR1, LPCAT1, LRIG1, LRP3, LRP8, LURAP1, LY96, MAN1B1, MAP4K4, MAPK9, MDGA1, MDK, MERTK, MFSD2A, MGAT2, MKKS, MMP14, MRPL1, MRPS2, MSN, MT3, MYO3B, NDUFA1, NDUFA11, NDUFA5, NDUFB4, NEFL, NEK10, NHP2, NKX3-2, NKX6-1, NMB, NME1, NOL6, NOX4, NRBP1, NRP1, NTRK3, NUDT8, OPN4, OPRL1, OR10A4, OR52E4, OR5P3, OTOF, OXCT1, P2RY1, PAK1IP1, PAK3, PARL, PCDHA7, PCDHGC3, PDE1B, PFKM, PFN2, PGR, PGRMC1, PIK3CG, PIP4K2B, PITX1, PLA2G10, PLA2G3, PLA2G4A, PLA2G7, PLA2R1, PLAUR, PNP, PPP1CA, PPT1, PRDX2, PRKACA, PRKAR1A, PSMB5, PSMC1, PTN, PWP2, PYCARD, RAB7B, RAET1E, RAG1, RGN, RGS21, RIPK3, RIPK4, RNF125, RNF5, RPGRIP1L, RPL26L1, RPS27A, RPS5, RSAD2, RTN4R, SALL1, SAMSN1, SCNN1B, SDC4, SEC23A, SEMA4B, SEMA6D, SEMA7A, SERP1, SH2B3, SH2D1B, SH3BP1, SHH, SIT1, SIX2, SKAP1, SLC25A22, SLC4A8, SLIT2, SMYD3, SNAPIN, SNCG, SOCS1, SORL1, SOX2, SOX9, SPI1, SPINT1, SPRED1, SPRY4, SRP14, ST18, ST6GALNAC4, STOML2, STX18, STX1A, STX1B, SULT1B1, SYAP1, SYK, SYT1, SYT12, SYT13, SYT7, TESC, TGFB3, TIMM23, TLR1, TLR10, TLR6, TMBIM1, TMEM120A, TMEM25, TMEM98, TMOD1, TMOD2, TMTC3, TNFRSF18, TNFRSF21, TNFSF4, TOMM70, TOX, TP63, TREM2, TRIB2, TRPV2, TTBK1, TTC36, TUBB3, TWSG1, TYRO3, UQCRFS1, UST, UTP25, VDAC2, VEGFC, VTI1B, WDR55, WNT11, WT1, YES1, ZFPM2, ZIC1, ZNF804A
Column: NIHMS2045162-supplement-Supplementary_Table_2.xls-GO_MSC-MEMvsMSC-KSHVMEM_Long-Unnamed_45

Genes (299): ABCB1, ABCD2, ABLIM3, ACACA, ACE, ACVR1C, ADAM15, ADAMTS1, ADAMTS5, ADD1, AHI1, AIFM1, AKR1B1, AKT1, AMFR, ANK1, ANKH, ANO1, ANOS1, ANXA1, AP1B1, APBB1, APC, APOA1, AQP5, ARF4, ARHGAP18, ARHGAP22, ARHGAP24, ATP6V0B, ATP8A2, ATP9A, BCL10, BCL2, BCL2L1, BDKRB1, BIRC3, BLK, BMP4, C1QBP, C1QTNF1, C1QTNF3, CALCB, CAMK1, CAMK2A, CAPZA2, CAPZB, CASK, CASS4, CCND1, CCR1, CD177, CD47, CD83, CDKN2B, CHMP2A, CHMP2B, CHRM3, CMKLR1, COL11A1, COX20, CPEB1, CPT1C, CRACD, CSF1, CTNNA2, CTSK, CTSL, CXCL12, CXCL3, CXXC4, CYP46A1, DCC, DNAJA1, DPP4, DRAXIN, DSG2, EDN1, EDNRA, EFHC2, EIF2S3, EIF6, EPHA4, EPHB2, ERBB4, FAM89B, FASLG, FGF1, FLT1, FOXA2, FOXL2, FPR2, FRMD7, GDF5, GIP, GIT1, GLUD1, GLUL, GSTO1, HECW1, HEYL, HGFAC, HHLA2, HK2, HLA-DMA, HLA-DQA2, HOXB7, HRAS, HS3ST3A1, HS6ST2, HSPD1, HSPH1, HTT, ICOSLG, IFNA1, IFT57, IGFBP5, IL34, IL4R, INSIG1, IRF1, IRS1, ISLR2, ITGA3, ITGB2, ITGB6, ITGB8, KCNH2, KLRC1, LAMA2, LAPTM5, LGALS3, LGR4, LIMK1, LMOD2, LPIN1, LRP8, LSM6, LTBP1, LYRM7, MAPKAPK3, MCF2L, MDFIC, MDK, MERTK, MGAT2, MGAT4D, MMP14, MMP2, MPC2, MPP1, MRPL4, MRPL51, MSN, MT3, MTAP, MUL1, NDRG4, NDUFA7, NDUFB4, NDUFB9, NECTIN1, NMB, NOX4, NRGN, NTRK3, NUDT14, OAS1, OPRL1, OR10A2, OR1B1, OR2A1, OR5P2, ORAI1, OXCT1, P2RY6, PAK3, PAX8, PCLO, PDE4B, PDPN, PHLDA2, PIK3CG, PITRM1, PKN1, PLA2G10, PLA2G3, PLCE1, PLD6, PLPP3, POLB, PPFIA2, PPIF, PPP1CA, PPP2R1A, PPP3CA, PRDX2, PRKAR1A, PRNP, PRXL2A, PTGER3, PTN, PTPRO, PYGB, RAB3D, RAC2, RELN, RGS2, RNF14, RNF19B, RPL13A, RPL14, RPLP0, RPS5, RPS8, RRP15, RSAD2, SAMSN1, SASH1, SCN1B, SDC1, SDHB, SEC14L1, SELENOT, SEMA6B, SEMA7A, SERP1, SERPINA5, SH2B3, SLC17A5, SLC25A30, SLC27A6, SLITRK2, SNCB, SNCG, SNX10, SNX9, SORL1, SOX9, SPI1, SPRED1, SPRY1, SPTA1, SPTBN2, SRD5A2, SRI, SRP9, ST3GAL4, STT3A, STUB1, STX1A, STYX, SUMO1, SURF6, SYK, SYT1, TACSTD2, TAS2R30, TCF7, TCP11, TGFB3, TIMM23, TIRAP, TLR1, TLR10, TLR6, TMOD1, TNC, TNFAIP6, TNFSF4, TOMM70, TOX, TP63, TRAP1, TREM1, TREM2, TRIB2, TRPA1, TRPC6, TRPV2, TSLP, TTC8, TWSG1, UBE2J1, UBQLN2, UFD1, UST, VAMP3, VCP, VEGFC, VPS35, VPS8, WFDC1, WIPF1, WNT2, WNT5A, YES1, ZNF365, ZPR1
Column: NIHMS2045162-supplement-Supplementary_Table_2.xls-GO_MSC-MEMvsMSC-KSHVMEM_Long-Unnamed_46

Genes (286): AADAT, ABCD2, ABHD2, ABLIM3, ACE, ACO1, ACOT11, ACSL1, ACVR1C, ADAMTS1, ADORA1, ADRB2, AIDA, AIFM1, ALOX15, ALOX15B, ANK3, ANXA1, AP1S1, APP, ARAP3, ARHGAP24, ASPN, ATP5F1C, ATP5PF, AVPR1A, B4GALT7, BCL2, BDKRB2, BLK, BMP4, C3AR1, CAMK1, CASK, CBFB, CCDC47, CCND1, CD177, CD99, CDC20B, CDKN2B, CERS1, CFL1, CHMP2A, CHMP5, CHST4, CKLF, CLN6, CLTRN, CMKLR1, CNGB1, CNP, COL6A3, COTL1, CPT1A, CRACD, CRTAM, CSF1, CTHRC1, CXCL10, CXCL12, CYP46A1, DCC, DDX3X, DGAT2, DNAAF4, DNAJA1, DRAXIN, EDEM2, EDNRA, EEA1, EGR3, EIF3E, EPG5, EPHA6, EPHB2, ERRFI1, EXT2, FAM20A, FASLG, FGF1, FLOT1, FNDC4, FOXL2, FXN, FZD8, GABARAP, GAL, GCLC, GET1, GFPT2, GFUS, GLA, GNAZ, GPER1, GPNMB, GRB14, GSTM2, GSTM4, GSTO1, GSTP1, HADH, HCAR2, HEYL, HIPK2, HLA-DMB, HLA-DQA2, HSP90AB1, HSPD1, HYAL2, IFNA1, IFNA13, IL4R, IL6ST, IRAK4, IRS1, ISLR2, ITGA4, ITGB1, ITGB2, ITGB8, KCNA1, KCNA2, KITLG, LACC1, LAPTM5, LGALS3, LGR4, LGR6, LIF, LIMK1, LMAN2L, LMNA, LPAR4, LRRK2, MAP4K4, MAPK8IP1, MAPKAPK3, MCTP2, MDK, MID1IP1, MMP14, MMP2, MPC2, MRM2, MRPL13, MRPL33, MRTO4, MT3, MVP, MYO3B, NDRG4, NDUFAF2, NDUFB7, NEFL, NIP7, NKX6-1, NLRP3, NPTX2, NRP1, NTRK3, NUDT14, OAS3, OR1L6, OR5P3, OSR1, OTOL1, OXCT1, P2RX2, P2RY1, PA2G4, PAK1, PAK3, PAX8, PCDH11Y, PCDHA4, PDCD5, PDE1B, PDE4B, PDGFC, PFN2, PIK3R3, PLA2G4A, PLB1, PLEKHG4, PMEPA1, POMGNT1, POSTN, PPP1CA, PPP3CA, PRDX2, PRKAR1A, PRKCZ, PRNP, PSMD2, PTN, PTPRO, PYCARD, RAB7A, RAB7B, RAC2, RAC3, RARG, RELN, RIPK3, RND2, RPL10, RPS14, RPS15, RSAD2, S100A13, SALL1, SASH1, SCIN, SCN1B, SDC1, SDC4, SEC22B, SELP, SEMA4B, SEMA6B, SEMA6D, SEMA7A, SERPINA5, SH2B3, SIX4, SKAP1, SLC25A22, SLC27A6, SLIT2, SNCG, SOCS1, SOCS5, SOD2, SPI1, SPRED1, SPRY1, SPRY2, ST6GALNAC4, STRA6, STX1A, SYK, SYNPO, SYT17, TAS2R40, TBX2, TESC, TGFB3, THRB, TIMM8A, TLR1, TLR2, TLR6, TMBIM4, TMED2, TMEM37, TMOD1, TNFAIP6, TNFRSF19, TNFRSF21, TNFSF12, TOMM40L, TOMM5, TREM2, TRIM55, TSPO, TSR1, TWSG1, UBQLN1, UQCC2, USP5, UTP3, UVRAG, VCP, VIM, VPS35, VPS41, VTCN1, VWF, WFS1, WNT2, WNT5A, WT1, ZIC1, ZMPSTE24, ZNF804A
Column: NIHMS2045162-supplement-Supplementary_Table_2.xls-GO_MSC-MEMvsMSC-KSHVMEM_Long-Unnamed_47

Genes (272): ABCC8, ACE, ACP3, ACSS2, ADAM15, ADAM19, ADGRE2, ADORA1, AJAP1, AKR1A1, AKR1C1, ALOX15, ANO1, ANXA1, AP3B1, AP3S1, APOA1, APP, ARHGDIB, ARHGEF3, ARL2BP, ATG12, ATP2B4, B3GAT3, B4GAT1, BAD, BANK1, BET1, BLK, BMPER, C1GALT1C1, C1QBP, C8A, CAMK2A, CAMK2D, CAMKK1, CAPZB, CAV2, CCBE1, CCR1, CCT6A, CD109, CD177, CD22, CD83, CD96, CHCHD1, CITED1, CKLF, CMKLR1, COG4, COPA, CSF1, CSPG4, CST4, CTNNA2, CTSK, CTSZ, CUL4B, CXCL12, CXCR4, CYLD, DAPK2, DDRGK1, DGAT2, DHRS2, DOCK8, DOLPP1, DRGX, EDNRA, EIF2S3, EPGN, EPHA4, EPHB2, ERLIN2, EXOSC4, FASLG, FEZ1, FGD4, FGL2, FHOD3, FIBIN, FLT3, FOSL1, GABARAP, GABRB2, GAL, GBA1, GCLM, GIP, GLUL, GPER1, GPR27, GPRASP3, GRAMD4, GRIN1, GSK3A, HECW2, HOXB7, HSD17B10, HSP90AA1, HSP90AB1, HSPA5, HSPD1, IER3IP1, IFNA1, IFNA13, IGFBP5, IL11, INIP, ITGB2, KANK1, KCND2, KIAA1755, LACC1, LGALS3, LIF, LIMK1, LMAN1, LPAR1, LRIG1, LRRK2, LTBR, MAFB, MAN2A1, MCTS1, MDK, MEF2C, MERTK, MFSD2A, MLLT11, MMP14, MRPL10, MSR1, MT3, MVP, MYOC, MYRIP, NAPEPLD, NCKAP5, NDRG3, NDUFA8, NDUFB1, NDUFB9, NDUFC2, NECTIN1, NEFL, NFIB, NKD2, NOL9, NPC1, NPY1R, NR4A2, NSA2, NUDT15, OAS1, OASL, OPRL1, OR2A42, OR52E4, OR5P2, OXCT1, P2RY1, PAK3, PARK7, PAX8, PCDHGC3, PCSK1, PDE4B, PFDN2, PIK3CG, PIK3R2, PLA2G10, PLA2G3, PLA2R1, POMGNT1, POSTN, PPID, PPP3CA, PRKAR1A, PRNP, PSEN2, PSMB6, PSMC6, PSMD14, PTGDR, PTPRC, PWP2, RAB11A, RAB7A, RAB7B, RAMP1, RASA1, RELN, RFFL, RGS6, RIGI, RND2, RPL38, SCG2, SCNN1B, SDC1, SDHD, SDK1, SEC14L1, SELENOT, SEMA4B, SEMA6D, SEMA7A, SH2B3, SHANK3, SIGLEC15, SIRPB1, SKAP1, SLC11A2, SLC16A12, SLC27A6, SLC29A1, SLIT2, SLITRK2, SNAP29, SNAPIN, SNCG, SOCS5, SOD2, SOX9, SPI1, SPRED1, SPRED2, SPRY1, SRI, ST3GAL4, SYK, SYNDIG1, SYT7, TBX2, TBX3, TBXA2R, TESC, TGFB3, TGM3, TIMM22, TLR10, TLR6, TMEM98, TNFAIP3, TNFAIP6, TNFSF12, TNFSF4, TOMM40, TPPP3, TPRG1L, TRIB2, TRPA1, TRPC6, TSLP, TSPO, TSR2, TTBK1, TWF1, TWSG1, UBQLN2, UFM1, UQCRH, VEPH1, WNT11, WNT2, WNT5A, WT1, YKT6, ZDHHC2, ZNHIT6
Column: NIHMS2045162-supplement-Supplementary_Table_2.xls-GO_MSC-MEMvsMSC-KSHVMEM_Long-Unnamed_48

Genes (277): A2M, ABCC8, ACAT1, ACE, ADH7, ADORA1, AKR1C1, ANXA1, AP3B1, APOA1, APP, ARCN1, ARF4, ARMC10, ATP1A1, ATP2B4, ATP5PB, BAMBI, BCL10, BCL2, BCL2L1, BDKRB1, BECN1, BLK, BMP4, CAMK2A, CAPZA1, CAPZA2, CASQ1, CCT7, CD109, CD177, CD276, CDKN2B, CHMP4B, CHRM3, CIB1, CLDN7, CLIC2, CLIC4, CLSTN2, CMKLR1, COL28A1, CPEB1, CPT1A, CSF1, CSF2RA, CTSK, CXCL12, CXCR4, DDOST, DDX3X, DHRS2, DKC1, DKK1, DNAJA1, DNAJB14, DPEP1, DPP4, DRAXIN, EARS2, EDNRA, EIF2AK4, EIF3A, EIF3J, ELOB, EMP2, EPHA4, EPHA6, EPHB2, ERAL1, ERBB4, ERRFI1, FBXO44, FGF1, FGF16, FGL2, FLT1, FLT3, FUT8, GABARAPL2, GCLC, GCLM, GEM, GFAP, GLUD1, GNAZ, GOLPH3L, GPER1, GPR3, GPRASP3, GRAMD4, GRIK3, GRIP1, HACD3, HAND2, HFE, HGFAC, HIPK2, HLA-DMA, HLA-DMB, HOXB7, HS3ST3B1, HSP90AB1, HSP90B1, HSPA4, HYAL2, ICOSLG, IFNA13, IL11, IL4R, ILDR2, ITGB2, KCNH2, KEAP1, KLRC1, LACC1, LAMA1, LAMP2, LAPTM5, LIMK1, LPCAT1, LRP8, LRRK2, LTBP1, LXN, MAFB, MAK16, MAN1A1, MAPK1, MAPKAPK3, MDFIC, MDK, MEF2C, MFSD2A, MGAT4B, MMP16, MPZL3, MRPL51, MT1E, MT3, MYO18A, NDUFA13, NDUFA9, NDUFAF2, NDUFAF3, NDUFC2, NEURL1, NFIB, NKD2, NKX6-1, NOL10, NRP1, NTRK3, NUDCD3, OPRL1, OR13C9, OR2A1, OR52N4, OTOF, P2RX2, P2RY1, PAK1, PAK3, PAK5, PANX2, PARK7, PCARE, PCLO, PCSK1, PDE4B, PDSS2, PECAM1, PFKM, PIK3CG, PIK3R2, PKM, PLA2R1, PLAUR, PLEK, PMAIP1, PNP, PPIB, PPP3CA, PRKACA, PRKAR1A, PRNP, PTN, PTPRO, PWP1, RAB8B, RAC2, RAC3, RAET1E, RARG, RASA1, RDX, RET, RGS8, RILP, RIPK2, RIPK3, RNF112, RNF125, ROBO2, RRAD, RRP12, RSAD2, SCG5, SCN1B, SDC4, SDK1, SELP, SEMA6D, SEMA7A, SERP1, SERPIND1, SH3BP1, SLC25A1, SLC25A10, SLC25A22, SLIT2, SMARCE1, SMC2, SMYD3, SOCS1, SOCS5, SOD1, SOX9, SPINT1, SPRED1, SPRY4, SQOR, SRD5A2, ST3GAL4, STX3, SUB1, SUMO2, SV2B, SYK, SYNCRIP, SYNDIG1, SYNE3, SYT1, SYT11, TACSTD2, TBX3, TBX5, TBXA2R, TCF7, TGFB3, TIMM13, TIMM50, TMBIM1, TMEM98, TNFAIP3, TNFAIP6, TNFSF4, TOMM40, TOX, TREM2, TRPC6, TSPAN6, TTBK1, TWSG1, UBASH3B, UBB, UBXN4, UQCRFS1, VCP, VTCN1, WNT2, WNT2B, WNT5A, XDH, YES1, ZBTB16
Column: NIHMS2045162-supplement-Supplementary_Table_2.xls-GO_MSC-MEMvsMSC-KSHVMEM_Long-Unnamed_49

Genes (265): ABCB1, ABCB11, ACVR1C, ADAMTS5, ADORA1, ADTRP, AIM2, AKR1C1, ANK3, ANXA1, AP3B1, APIP, APOA1, APP, ARHGDIB, ARIH1, ARRB1, ATP6V1A, BAD, BAIAP2, BCAP29, BCL2, BCL2L10, BLK, BMP4, BPI, BTBD3, C1GALT1, C1GALT1C1, C1QBP, C3AR1, CACNA2D1, CALB2, CAMK1, CAMK2A, CASP3, CASQ1, CCT3, CD109, CD44, CD47, CEP290, CHRM3, CHST11, CITED1, CLTRN, CNGB1, COL5A3, COX17, CPT1A, CRABP2, CREB3, CRTAM, CSF1, CTHRC1, CTNNA2, CTSK, CTSL, CXCL12, CXCR4, CYP1A1, DLAT, DNAAF4, DOCK8, DPP4, DRAXIN, DRG1, DUSP3, EDNRA, EIF3K, EPB41L3, EPHA4, ERBB4, ERMN, ERRFI1, ETFRF1, FABP6, FAIM, FGF1, FGF5, FGL2, FLII, FLT3, FOXL2, FOXRED2, FRMD7, FURIN, GAL, GAMT, GIP, GLUL, GNAI3, GPER1, GREM2, GRIP1, GRM8, HBEGF, HIPK2, HSP90AB1, HSPD1, HTRA3, HYAL2, IL34, IL4R, IL6R, ILDR2, IMP3, INPP4B, KAT2B, KCNIP1, KRR1, LGALS3, LGR4, LIF, LIMK1, LRAT, LRP8, LRRK2, LTBR, LY96, MACIR, MAP1B, MAVS, MDK, MEF2C, MERTK, MGAT4B, MGST1, MID1IP1, MIEF2, MMP14, MPC2, MPZL3, MRPL13, MRPL43, MSN, MT3, MUL1, MYO18A, MYOC, NDUFA11, NDUFA13, NDUFA5, NDUFAF2, NDUFC1, NDUFS1, NLRP3, NNT, NR4A2, NRCAM, NRP1, NT5E, NTRK3, NUDT8, OAS1, OAZ2, OPRL1, OR10A5, OR13C9, OR4F15, ORAI1, OSR1, OTOF, P2RY6, PAK1, PCDHA2, PCDHA6, PDE4B, PDGFRA, PDK4, PEX19, PFDN1, PIK3CG, PKD2L1, PLA2G3, PLCB1, PLD6, PLXNA4, PMVK, PNP, PPP1CA, PPP2R1A, PPP3CA, PPT1, PRDX2, PRKACA, PRNP, PRXL2B, PSMC3, PSMC5, PTAFR, PTPRO, PWWP2B, PYCARD, RAB7A, RAB7B, RABIF, RAMP1, RASA1, RBPJ, RCN3, RET, RGN, RPL23A, RPL35, RRP7A, RSAD2, S100A13, SCG5, SCN1B, SDAD1, SEMA7A, SERP1, SFRP1, SH2B3, SH3GLB1, SIRT6, SIX4, SKAP1, SLC29A1, SLC4A10, SLC4A8, SLIT2, SLITRK2, SNX3, SOBP, SOCS5, SORL1, SPI1, SPRED1, SPRY1, SPTBN4, SRI, STX1A, SYK, SYNPO, SYT12, SYT17, TAFA3, TBC1D4, TESC, TGFB3, TIMM13, TLR1, TMED5, TNC, TNFRSF21, TNFSF4, TOMM20, TOX, TREM2, TSPAN6, TTBK1, TUBB2A, TWSG1, UBASH3B, UBQLN1, UGGT2, USO1, VPS18, VTCN1, WDR43, WNT5A, ZDHHC5, ZPR1
Column: NIHMS2045162-supplement-Supplementary_Table_2.xls-GO_MSC-MEMvsMSC-KSHVMEM_Long-Unnamed_50

Genes (271): ACAT1, ACE, ADAMTS5, ADD1, ADGRV1, AHI1, AKR1C1, ALDH1A3, ALDH2, ALG9, ALOX15, ALOX15B, AMN1, ANK3, ANXA1, APLP1, APP, ARHGAP24, ASIC3, ATP1B3, ATP2B4, ATP5F1A, ATP5F1E, ATP5IF1, ATP6V0B, B4GALNT2, BAD, BAMBI, BANK1, BCAN, BCAP31, BCL10, BCL2, BMP4, BUD23, C1GALT1, C1QBP, C2CD4A, CALB2, CAPZB, CASP3, CAST, CCND1, CD109, CD177, CD22, CD44, CD83, CDH17, CHRM3, CHST4, CIB1, CITED1, CLIC2, COA6, COL11A1, CPE, CPT1A, CRABP2, CRACD, CRTAM, CTHRC1, CXCL10, CXCL12, CXCL5, CYLD, DCC, DDA1, DDRGK1, DDX3X, DNAAF4, DNAJC5, EDNRA, EIF5A2, EMILIN1, ERLEC1, ERRFI1, FABP3, FAM89B, FBN2, FDX2, FGF1, FGL2, FLT3, FOXL2, GCLM, GDF5, GFAP, GIP, GIT1, GLRX2, GLUD1, GLUL, GPER1, GRAMD4, HADH, HAND2, HLA-DOA, HS3ST3A1, HSD17B10, HSP90AA1, HYOU1, ICOSLG, IL11, IL34, IL6R, IL6ST, ILDR2, IMP4, IRF1, IRS1, ITGA4, ITGA6, ITPRIP, JCHAIN, JUP, KCNA1, KCNA3, KCNH2, KDELR2, KIAA1755, KLRC1, LGR4, LIMK1, LRRK2, LTBP2, MAGED1, MAP1A, MAPK10, MAPK15, MEF2C, MPDU1, MRPL10, MT3, MTREX, MYO18A, MYOC, MYPN, NDRG4, NDUFA13, NDUFB1, NDUFB7, NDUFS7, NGRN, NKD2, NLRP3, NPM1, NQO1, NR4A2, NRCAM, NT5E, NTAN1, OR52I1, OTOL1, OXCT1, P2RY1, PAK3, PAPSS2, PARL, PCLO, PCSK1, PDE1B, PDGFRA, PDPN, PI4K2B, PIK3CG, PKD2L1, PLA2G1B, PLA2G3, PLA2G7, PLB1, PLCH1, PPIB, PPP3CA, PPP4R4, PRDX2, PRELID1, PRKACA, PRKDC, PRNP, PSD3, PTGDR, PTGER3, RAB14, RAB8A, RAC2, RAC3, RET, RHOD, RIGI, RINT1, RIPK2, RIPK3, RND2, RNF149, RNF5, RPAP3, RPL26, RPL4, RPS21, RRAD, RTN4R, RXYLT1, SAMM50, SDC4, SDCBP, SELP, SEMA4B, SEMA7A, SGK3, SH3D19, SH3KBP1, SHANK3, SHOX2, SIGLEC15, SIRT2, SIX4, SLC29A1, SLC35F6, SLIT2, SNAPIN, SOCS1, SOCS4, SOCS5, SORL1, SPI1, SPINK7, SPINT1, SPRED1, SQSTM1, SRD5A2, SRI, STX1B, SYK, SYT7, TBC1D4, TBX2, TBXA2R, TESC, TGFA, TGFB3, TGM2, TIAM1, TMBIM1, TMBIM4, TMEM25, TMOD1, TNC, TNFSF4, TOMM40, TOMM70, TREM2, TRPA1, TRPC6, TSR3, TYR, TYRO3, UBL5, VCP, VDAC1, VIM, VPS18, VPS4A, VTCN1, WLS, WNT11, WNT5A, WT1, ZIC1, ZMPSTE24, ZPR1
Column: NIHMS2045162-supplement-Supplementary_Table_2.xls-GO_MSC-MEMvsMSC-KSHVMEM_Long-Unnamed_51

Paper: PMC12068558 (part 9 of 19)
